Paper: PMC13602225 (part 10 of 14)
Source: Rummagene, which extracts columns of genes from supplementary tables. Genes are given as human symbols even where the study used another organism, and not in the table's order.

Column: mmc7.xlsx-Sheet1-Table_13_δ_cells_MDA5627_-_24_h_control_vs_IFNα
Genes (318): ABAT ABCD3 ACTG1 ACTR2 ADAR ADCY2 AGAP1 AGO2 AGRN AGTRAP AHCY AHI1 ANKFY1 ANXA6 APMAP APOL2 APOL6 ARB2A ARL1 ARL3 ARL6IP4 ARMCX1 ATP5IF1 ATP5MC2 ATP6V1A ATP9A ATRN ATRNL1 ATXN2 B2M BAHD1 BAZ2B BLTP2 BRD4 BST2 BTN3A2 C1QL1 C4orf33 CACNA2D1 CADPS CALM3 CAMK2N1 CASTOR2 CBX6 CCNB1IP1 CD63 CD68 CD74 CDK16 CEACAM1 CEBPZOS CERK CIRBP CLN3 CMPK2 CMTM4 CNP COA8 CPE CRIP2 CSNK2A2 CUL3 CYB5D2 DCX DDX60 DDX60L DLG1 DNPEP DPH5 DPYSL2 DSTN DTX3L ECE1 EDIL3 EEF1A2 EEF1B2 EEF1G EEF2 EIF1 EIF1B EIF2AK2 EIF3A EIF3F EIF3H EIF3L EIF4A2 EIF4B ELL2 EPSTI1 EYS FARP1 FASN FBXO6 FLYWCH2 GABRB3 GINM1 GNAQ GNG10 GOLGA7 GPAT4 GPC6 GPR37 GRINA GRN GSK3A GTPBP1 GYG2 H1-0 H2BC21 H3-3A HDGFL3 HELZ2 HERC5 HERC6 HEXA HNRNPUL1 HSPA8 HSPD1 HUWE1 IFI16 IFI27 IFI30 IFI35 IFI44 IFI44L IFI6 IFIH1 IFIT1 IFIT2 IFIT3 IFIT5 IFITM3 IMMT IRAK1 IREB2 IRF7 IRF9 ISG15 ISG20 ITM2B ITM2C KCNMA1 KIF12 KIF5C KLHL2 LAP3 LGALS3BP LGMN LMBRD1 LONRF2 LRP11 LRPPRC LY6E MAGED1 MAP1B MAP2 MAP2K2 MAPK3 MARCKSL1 MAX MDK MGST3 MIF MOV10 MT-CYB MT-ND3 MT-ND4 MTURN MX1 MX2 MYD88 MYDGF MYL6B NAPA NAV1 NBEA NDUFAB1 NDUFAF8 NDUFB5 NDUFC2 NLRC5 NOP53 NRCAM NRXN1 NSA2 NT5C3A NT5DC2 OAS1 OAS3 OAZ1 ODC1 OGFR OPTN PAN3 PAPSS2 PARK7 PARP10 PARP12 PARP14 PARP9 PBX1 PCMTD1 PERP PFDN5 PHF11 PHF3 PHPT1 PJA2 PLA1A PLAAT4 PLSCR1 PLXND1 PML PNPT1 PNRC1 PPIB PPM1K PPP1R9B PRAF2 PRKD2 PROX1 PSMB8 PSME1 PTPRF PTPRN2 PTPRS QARS1 RAB13 RAB22A RAB3B RAB4A RABGGTB RACK1 RADX RBCK1 RELCH RFX3 RGS4 RIGI RNF11 RNF213 RSAD2 RTRAF RUNDC3A S100A6 SAMD9 SAMHD1 SART1 SAT2 SCARB2 SCLT1 SEC11A SERF2 SERPING1 SETD5 SHFL SHISA5 SLC12A7 SLC25A1 SLC25A3 SLC25A6 SLC26A11 SLC39A10 SLFN5 SMIM32 SND1 SP100 SP110 SPAG9 SPATC1L SPATS2L SPNS1 SRP9 SRPRA STAT1 STAT2 STMN1 STMN2 STRAP SVIP TAP1 TAP2 TAPBP TCEAL2 TCF25 TDRD7 TENT5A TIA1 TIMM10 TMA7 TMEM140 TMEM62 TMSB10 TNFSF10 TP53INP2 TRAPPC1 TRIM14 TRIM21 TRIM25 TRIM5 TRIM56 TTC3 UBA7 UBE2L6 UBE4B UBL3 UFC1 UNC93B1 UQCRB USF2 USP18 USP34 VWA5B2 WDR13 ZC3HAV1 ZCCHC2 ZNF189 ZNFX1

Column: mmc7.xlsx-Sheet1-Table_14_δ_cells_MDA5627_-_48_h_control_vs_IFNα
Genes (250): ACTB ACTG1 ADAR AGO2 AGRN AHCY ALKBH7 ANAPC11 ANKFY1 APOL2 APOL6 ARHGEF10L ARL6IP4 ASS1 ATP5F1B ATP5F1E ATP5MC2 ATP5ME ATP5MG ATP6V0B ATP6V1H ATRAID B2M BST2 BTN3A2 C12orf57 C1QL1 CAMK2N1 CASTOR2 CBX6 CCDC8 CCNB1IP1 CD63 CERK CHGB CHPF CIRBP CKB CLSTN3 CMPK2 CMTM4 CNP COX17 COX4I1 COX7A2 COX7A2L CPE CPNE1 CST3 CSTB DDR1 DDX60 DDX60L DNAJA1 DNPEP DPYSL2 DSTN DTX3L EEF1B2 EEF1G EEF2 EIF1 EIF1B EIF2AK2 EIF3F EIF3H EIF3L EIF4A2 EIF4B ENO2 EPSTI1 ERO1A ESD FARP1 FASN FITM2 GABARAP GCG GNB2 GPX4 GRINA GRIPAP1 GTPBP1 H1-0 H3-3A HADHA HAX1 HDAC5 HELZ2 HERC5 HERC6 HINT1 HSD17B14 HSP90AB1 HSPA8 HSPD1 HTRA1 IDS IFI16 IFI27 IFI30 IFI35 IFI44 IFI44L IFI6 IFIH1 IFIT1 IFIT2 IFIT3 IFIT5 IRF9 ISG15 LAP3 LGALS3BP LMAN1 LONRF2 LY6E MAGED1 MANBA MAP2 MAPK8IP2 MDK MIF MOV10 MT-ATP6 MT-CO1 MT-CO3 MT-CYB MT-ND3 MT-ND4 MTCH1 MTCH2 MTURN MUL1 MX1 MYD88 MYL6B MYO18A NAPA NCOA4 NDST1 NDUFA13 NDUFA2 NDUFAF8 NHP2 NOP53 NPC2 NSA2 NT5DC2 OAS1 OAS3 OAZ1 OGFR OPTN PAPSS2 PARP10 PARP12 PARP14 PARP9 PCGF3 PFDN5 PHF11 PHPT1 PLSCR1 PML PNPT1 PNRC1 POLR1D PPM1K PRAF2 PRDX2 PRKAR2A PRKD2 PSAP PSMB5 PSMB8 PSMB9 PSME1 QARS1 RAB3B RAB4A RABGAP1L RABGGTB RCAN2 RIGI RNASEK RNF213 RSAD2 S100A6 SAMD9 SAMHD1 SAT2 SCARB2 SCGN SEC11A SH3YL1 SHFL SHISA5 SLC12A7 SLC7A2 SLFN5 SMIM32 SOS2 SP100 SP110 SPATS2L STAT1 STAT2 SYT7 TAP1 TAP2 TAPBP TDRD7 TENT5A TIMM10 TIMP1 TMA7 TMEM181 TMEM256 TNFSF10 TOM1L1 TOMM20 TOMM7 TRAPPC9 TRIM14 TRIM21 TRIM25 TRIM5 TRIM56 TXNL4A UBA52 UBA7 UBE2L6 UBL3 UFC1 UNC93B1 UQCRB USF2 USP18 VAT1 VIM VKORC1 VWA5B2 WFDC2 WSB2 XKR7 YWHAQ ZC3HAV1 ZNF638 ZSCAN18

Column: mmc7.xlsx-Sheet1-Table_15_δ_cells_MDA5627_-_24_h_control_vs_poly_I_C
Genes (80): ABHD16A ACTG1 AKAP11 AMPD2 AREL1 ARPP19 ATP5MC2 ATP6V1G1 BCAM BEX2 BLTP2 BUB3 C19orf53 CALCOCO2 CAMK2N1 CD81 CD99 CIC COL6A2 COMMD7 COX4I1 CYSTM1 DNAJC5 DUSP3 ESYT1 F10 FBXO2 FUS GRIPAP1 GTF2A2 H2AJ HEPACAM2 HEXB HSP90AB1 HUWE1 IARS2 IDI1 ISCU JAZF1 JUP KIF12 KRT18 MCF2L MCOLN3 MMP24OS MT-CO2 MVD NDUFC2 NOL7 NONO NRSN2 OTUB1 OTUD5 PATZ1 PEMT PGF PHF6 PROSER3 PSIP1 PSMF1 RNF208 RNH1 ROCK1 RTRAF SEPHS2 SERF2 SERPINF2 SEZ6L SLC3A2 SPCS1 SRP9 SRPRA TATDN2 WDFY3 XBP1 ZC3H15 ZDHHC5 ZFAND1 ZNF638 ZNF821

Column: mmc7.xlsx-Sheet1-Table_16_δ_cells_MDA5627_-_48_h_control_vs_poly_I_C
Genes (141): ACTB ACTR10 ALCAM ALDH1A1 AMPD2 ANAPC13 ARHGAP35 ARHGEF7 ARL6IP4 ATP5MG ATP6AP2 ATP6V0B ATP6V0E1 BEX1 BEX3 BEX4 BTBD1 BTG2 C12orf75 CALM1 CALM2 CCNG1 CCNL2 CD164 CD24 CD63 CDH1 CLSTN3 CLU COX4I1 COX6C CPNE3 DPH3 EIF1B EIF3H EIF4A2 EMC7 ENO2 ENOPH1 EPCAM EPM2AIP1 ERLEC1 ESD EXOSC4 FOS GABARAP GCLM GIPR GNAI2 GOLPH3 GRIPAP1 HADHB HINT1 HIPK3 HNRNPK HSP90B1 HSPA8 HSPD1 JUND KRTCAP2 LAMP2 LDHB LENG8 LINGO1 LIPA LTAP1 LUC7L MAL2 MANBA MANSC1 MAPK3 MICOS10 MIF MMGT1 MT-ATP6 MT-CO1 MT-CYB MT-ND3 MT-ND4 NCKAP1 NDFIP1 NDUFA5 NPC2 NRSN2 OAZ1 PCSK1N PDIA3 PFN2 PLS3 PNISR PPIB PRDX4 PRKAR1A PSIP1 PSMB1 PSMC3 PSMD10 PTMS PTPRN2 QPCT RABGGTB RAP1A RCN1 RGL3 RGS4 RNF11 RNF7 SC5D SCAF1 SCARB2 SCD SDHB SEC11C SERF2 SF3B5 SLC25A5 SLC29A1 SLC39A14 SNX3 SPCS1 SPG7 SRP9 SSR3 STMP1 TCEAL2 TM9SF3 TOMM5 TSPAN7 TSPYL1 TTLL3 TUBA1B TXNDC17 UBE2D3 UBE2R2 UBL3 UQCRFS1 USP8 VAPA WSB1 XBP1 ZNF638

Column: mmc7.xlsx-Sheet1-Table_17_δ_cells_MDA5627_-_24_h_control_vs_CVB3
Genes (53): ACTG1 ARGLU1 ATP5F1B B2M CALCOCO2 CCNL2 CD63 CHD4 COA3 COPG1 COX7A2 DBNL FBXW7 FUNDC1 FUS GHITM GINM1 HSD17B4 KDELR1 KIF12 LENG8 LLGL2 LMAN1 LSM7 MAB21L4 MAGEF1 MIF MT-CO1 MT-ND1 MT-ND4 MT-ND6 MTCL3 NDFIP1 NONO PATJ PCGF3 PI4KA PRDX4 PRKAR1A PRPS1 PSAP PSIP1 PSMB4 RGL2 RSRP1 RTRAF SCAMP2 SPCS1 SPOPL SRM SRPRA TERF2IP TIMP1

Column: mmc7.xlsx-Sheet1-Table_18_δ_cells_MDA5627_-_48_h_control_vs_CVB3; mmc7.xlsx-Sheet1-Table_24_EC_cells_1_MDA5627_-_48_h_control_vs_CVB3
Genes (128): ACTB ADAM10 AKIRIN1 ALCAM AMIGO2 AMPD2 ANAPC13 APP ARHGEF10L ARID3A ARL6IP4 ATP2A3 ATP6AP2 ATP6V1A ATRNL1 BEX1 BEX3 BTF3L4 C12orf75 C18orf32 CANX CCT6A CDH2 CEBPZOS CPE CUL3 CXXC5 CYP51A1 DDX3X DDX6 EIF1 EIF1B EIF2S3 EIF3L EIF4A2 EIF6 ELL2 ENO2 EPCAM ERLEC1 ESD FBXO7 FOXP4 GABRB3 GNS GOLGA7 GOLM2 GPBAR1 GRIPAP1 HADHB HMGCR HNRNPA2B1 HSP90AA1 HSP90B1 HSPA1B HSPD1 HSPH1 IFNAR1 ITFG1 KIDINS220 KIF12 KIF5B LINGO1 LRIF1 LTAP1 MAGEH1 MAL2 MAN2A1 MAPK1 MAPK6 MEST MGAT4A MIMS2 MMGT1 MT-ND4 MUL1 NCKAP1 NDUFA5 NRXN1 NUCB2 NUS1 OAZ1 PCGF5 PCSK1N PDIA3 PFN2 PGRMC2 PHLDB3 PJA2 PPDPF PPIB PPIG PPP3R1 PRAF2 PSAP PSMD10 RABGGTB RCN1 REEP5 RLIM RNF11 RNF7 SCCPDH SCD SCFD1 SCG3 SENP6 SLC25A5 SLC39A11 SMIM10L2B SNX3 SPG21 SYTL1 TAF7 TCTN1 TM9SF2 TMA7 TRIR TSPAN3 TUBA1B TUSC3 UBE2D3 UBE2R2 UBL3 UFM1 USP9X XBP1 YTHDF3

Column: mmc7.xlsx-Sheet1-Table_19_EC_cells_1_MDA5627_-_24_h_control_vs_IFNα
Genes (926): AACS ABAT ABCA2 ABCA3 ABHD16A ABL1 ACACA ACADVL ACHE ACLY ACOXL ACP2 ACTB ACTG1 ACTL6B ACTR1B ADAMTS9 ADAR ADCY1 ADCY2 ADGRA3 ADGRL1 AGAP1 AGO1 AGO2 AGRN AGTRAP AHCY AHI1 AKT1S1 AKT3 ALKBH5 AMPD2 ANAPC15 ANAPC5 ANKFY1 ANKLE2 ANKS4B ANXA6 APMAP APOBEC3F APOL2 APOL6 APPL1 ARB2A ARFGAP1 ARFGEF2 ARHGAP24 ARHGEF10L ARHGEF18 ARL3 ARL6IP4 ARL8A ARLN ARMCX1 ARPC1B ARRDC3 ASB1 ASPHD1 ASPNAT ASS1 ATOX1 ATP5F1D ATP5IF1 ATP5MC2 ATP5ME ATP5MG ATP5PB ATP6V0E1 ATP6V1A ATP6V1H ATP9A ATRNL1 ATXN2 ATXN7L3B AZI2 B2M B3GAT1 BAG1 BAG6 BCAS4 BCAT2 BLTP2 BMF BRD4 BRD9 BRI3 BRI3BP BRINP3 BRPF3 BST2 BTN2A1 BTN3A1 BTN3A2 BUB3 C11orf68 C12orf57 C19orf53 C1QL1 C1orf122 C3orf52 C4orf33 C6orf62 CACNA1G CADM3 CADPS CALCOCO2 CALD1 CALM3 CALR CAMK2N1 CAMTA1 CAPN2 CARHSP1 CASC3 CASK CBLN1 CBR1 CBX5 CBX6 CCDC107 CCDC149 CCDC167 CCDC174 CCDC69 CCKBR CCNB1IP1 CCNI CCNY CD164 CD63 CD68 CD74 CD82 CDC42BPB CDCP1 CDH1 CDH4 CDK16 CDK18 CDS2 CEACAM1 CEBPZ CERK CERS2 CFB CGN CHD3 CHLSN CHMP2A CHMP3 CHMP4B CHMP5 CHP1 CHPF CHRNB2 CIRBP CKB CLCN3 CLCN5 CLCN7 CLDN3 CLINT1 CLIP3 CLN3 CLN8 CMPK2 CMTM4 CMTR1 CNOT11 CNP CNPPD1 CNTN1 COL4A5 COL5A2 COMMD6 COMTD1 COPE CORO7 COX10 COX17 COX7A2 COX7A2L COX8A CPE CPEB4 CPQ CREB1 CRELD1 CRIP2 CRMP1 CRTC1 CTSA CTSB CTSD CTSL CTXN1 CUL3 CXorf38 CYB5R2 DAB2IP DAGLA DCAF7 DCDC1 DCP1A DCTN1 DCX DDB1 DDIT3 DDX24 DDX46 DDX60 DDX60L DEDD DEPTOR DICER1 DIP2C DIPK2A DLG4 DLL3 DNAJA1 DNAJB2 DNASE2 DNPEP DNPH1 DPF2 DPH5 DPYSL2 DRAP1 DST DSTN DTX3L DYNC1H1 DYNC1I1 DYNLRB1 ECE1 EDIL3 EEF1A2 EEF1B2 EEF1G EEF2 EHMT2 EI24 EID1 EIF1B EIF2AK2 EIF3A EIF3F EIF3K EIF3L EIF4A2 EIF4B EIF4EBP2 ELF1 ELL2 EML2 ENO1 ENPP2 ENSA ENTPD6 EPCAM EPHX1 EPN1 EPSTI1 ERAP1 ETV6 EVA1B EVL EXOSC4 FAM3C FARP1 FASN FAXDC2 FBXO2 FBXO6 FCGRT FGF12 FGF13 FGFR1 FHIP2B FIS1 FKBP1B FLYWCH2 FMR1 FOCAD FOXP4 FTH1 G3BP2 G6PD GABARAP GABBR2 GABRB3 GALNT1 GALNT13 GAMT GATAD2B GBA1 GCNT1 GCNT3 GFPT1 GGA2 GLRX5 GNAQ GNB1 GNG10 GNG12 GNG2 GNG4 GNS GOLGA3 GOLM1 GPAA1 GPAT4 GPC1 GPD2 GPI GPR142 GPR180 GPX4 GRINA GRN GSDMD GSK3A GTPBP1 GTPBP2 GUK1 GYG2 H1-0 H1-10 H2BC21 H3-3A HABP4 HADHA HAGH HBS1L HCN2 HDAC11 HDGFL3 HDLBP HECTD4 HELZ2 HEPH HERC2 HERC5 HERC6 HES1 HES4 HEXA HEXB HEXD HEXIM1 HIPK2 HMGN3 HNF4A HNRNPAB HNRNPUL1 HOOK1 HS6ST3 HSD17B14 HSH2D HSP90B1 HSPA5 HSPA8 HSPD1 HSPE1 HTATIP2 HTRA1 HUWE1 HYAL2 IARS2 IDI1 IDS IFI16 IFI27 IFI30 IFI35 IFI44 IFI44L IFI6 IFIH1 IFIT1 IFIT2 IFIT3 IFIT5 IFITM3 IGF2R IGSF21 IGSF8 IL17RC ILRUN IMMT INO80 INPP5A INTS3 IP6K1 IRAK1 IRF2BPL IRF7 IRF9 IRGQ ISG15 ISG20 ITGA3 ITM2B ITM2C JUN JUNB KCNK5 KCNMA1 KCNS3 KCTD5 KDM2A KIAA0513 KIAA1217 KIF12 KIF19 KIF1A KIF5C KLHL2 KLHL36 KRT7 KSR1 LAMP2 LAMTOR4 LAP3 LAPTM4A LEPROTL1 LGALS3BP LGMN LIMA1 LIMD1 LIN54 LMX1B LNPEP LRCH2 LRP11 LRP1B LRP3 LRPAP1 LRRC41 LSM4 LY6E M6PR MACF1 MACROD1 MACROH2A2 MAFB MAGED1 MAGEL2 MANF MANSC1 MAP1B MAP1LC3A MAP2K2 MAP2K6 MAP6 MAPK13 MAPK3 MAPK4 MAPK8IP2 MARCKSL1 MATCAP1 MAVS MAX MCRIP1 MDH2 MDK MED13 MED29 MEGF8 METRN MGAT4B MGLL MGST3 MICAL1 MICOS13 MIF MLLT3 MLLT6 MLST8 MME MMP24OS MOV10 MPC1 MROH1 MT-ATP6 MT-CYB MT-ND4 MTA1 MTCH1 MTCL3 MTSS2 MVB12B MVD MX1 MX2 MYD88 MYDGF MYEF2 MYL6B N4BP1 N4BP2 NADK NAPA NAV1 NBAS NBEA NCBP2AS2 NCS1 NCSTN NDFIP1 NDUFA13 NDUFA2 NDUFAB1 NDUFAF8 NDUFB6 NDUFB8 NDUFC1 NDUFC2 NDUFV1 NECTIN2 NEDD8 NETO1 NEU1 NFE2L1 NHEJ1 NHERF1 NINJ1 NKIRAS2 NLGN2 NLRC5 NME2 NME3 NME4 NMT1 NONO NOP53 NPC2 NPDC1 NPLOC4 NRCAM NRXN1 NSA2 NSD1 NSMCE3 NSMF NT5C3A NT5DC2 NUCB1 NUDT3 OAS1 OAS2 OAS3 OAZ1 OAZ2 OCLN OGFR OLFML3 OPTN ORAI2 ORMDL3 OS9 OXCT1 PANK3 PAPSS2 PARP10 PARP12 PARP14 PARP6 PARP8 PARP9 PCBD1 PCDH10 PCGF5 PCMTD1 PCSK1N PDIA3 PDXP PEG10 PERP PFDN5 PFN2 PGLS PGPEP1 PGRMC2 PHF1 PHF11 PHF3 PHKA2 PHKB PHLDB3 PHPT1 PIAS4 PIK3AP1 PIK3R2 PITPNM2 PITRM1 PJA2 PKIB PKP4 PLA1A PLAAT4 PLAC8 PLCB4 PLD3 PLIN3 PLPP3 PLSCR1 PLXND1 PML PMVK PNPLA7 PNPT1 PNRC1 POLR2B POLR2L PPIB PPM1K PPP1R15B PPP1R9B PPP2R3B PPP2R5B PPP3CB PPP6R1 PRADC1 PRAF2 PRDX2 PRDX5 PRKACA PRKD2 PRKDC PRMT1 PROCR PROSER3 PRPF38A PRPS2 PRXL2A PSD PSMA3 PSMB10 PSMB8 PSMB9 PSMC3 PSMD11 PSME1 PSMF1 PTBP3 PTK2B PTMS PTOV1 PTPRF PTPRN2 PTPRS PTS PXDC1 PYGO2 QARS1 QKI QPCT RAB11FIP4 RAB13 RAB25 RAB3B RAB3C RAB4A RAB8A RABGAP1L RABGGTB RACK1 RAD23A RBCK1 RBM15B RCAN2 RELCH REPS2 RETREG3 REXO2 RFX3 RFX5 RGL2 RGS2 RIGI RIMS2 RNASE4 RNF11 RNF114 RNF19B RNF213 RNF31 RNF43 RNH1 ROR1 RRBP1 RSAD2 RTN3 RTRAF RUNDC3A RUSC1 S100A11 S100A6 SAFB2 SAMD9 SAMHD1 SAP30BP SART1 SAT2 SCARB2 SCG2 SCLT1 SCNM1 SDK2 SEC11A SEC24C SELENOH SELENOW SERF2 SERPINA10 SERPINB9 SERPING1 SERPINH1 SERTM2 SESN2 SESTD1 SETD5 SEZ6 SFPQ SGMS1 SH3BGRL SHANK2 SHFL SHISA5 SIL1 SIX2 SKI SLC12A7 SLC17A6 SLC22A15 SLC25A1 SLC25A28 SLC25A39 SLC25A6 SLC26A11 SLC29A4 SLC38A7 SLC39A10 SLC43A3 SLC9D1 SLFN5 SMAD3 SMARCD1 SMARCD2 SMG5 SMIM32 SND1 SNRNP27 SNTG1 SNX1 SOCS7 SOD2 SORCS2 SP100 SP110 SPAG9 SPATA13 SPATC1L SPATS2L SPEN SPINT2 SPNS1 SPRED3 SPTBN1 SPTBN2 SQSTM1 SRP9 SRPRA SRSF12 SSBP4 SST ST14 ST6GAL1 STAP2 STARD10 STARD5 STAT1 STAT2 STAT3 STC1 STMN1 STMN2 STMP1 STRAP STRBP STUB1 SUSD6 SWI5 SYAP1 SYNE2 SYNRG TAF6 TAGLN3 TAP1 TAP2 TAPBP TARBP1 TBC1D16 TBCC TCEAL2 TCF25 TDRD7 TENM1 TENT5A TFE3 TICAM1 TIMM10 TIMM13 TIMP2 TM9SF1 TM9SF4 TMBIM1 TMED1 TMEM140 TMEM176A TMEM185A TMEM201 TMEM35B TMEM50A TMEM59 TMEM62 TMEM97 TMSB10 TMSB4X TNFSF10 TOM1L2 TOMM20 TOMM7 TP53INP1 TP53INP2 TRAFD1 TRANK1 TRAPPC1 TRAPPC5 TRAPPC9 TRIM14 TRIM21 TRIM22 TRIM25 TRIM26 TRIM34 TRIM5 TRIM56 TSPAN13 TSPAN3 TSPAN33 TSPAN9 TTC3 TTR TUBA1A TUBA4A TUBB2B TUBB3 TUBB4B TUFT1 TXLNA TXNL4A UAP1L1 UBA7 UBE2G2 UBE2I UBE2L6 UBE2QL1 UBE4B UBL3 UBTD2 UBXN1 UBXN6 UFC1 UNC13A UNC93B1 UPF1 UQCRB URI1 USF2 USP18 USP25 USP34 VAMP8 VARS1 VAT1 VCPIP1 VIL1 VIM VMA12 VPS28 VPS37B VSTM2A VWA5B2 WDFY1 WDR13 WDR45B WDR82 WFDC2 WNK3 WSB2 XAB2 XAF1 XKR7 YKT6 YPEL5 YWHAE YWHAZ ZBTB33 ZBTB4 ZBTB42 ZBTB46 ZC3H15 ZC3HAV1 ZCCHC2 ZCCHC24 ZFYVE1 ZNF410 ZNF467 ZNF609 ZNF687 ZNF821 ZNFX1 ZNHIT1

Column: mmc7.xlsx-Sheet1-Table_20_EC_cells_1_MDA5627_-_48_h_control_vs_IFNα
Genes (1096): ABHD12 ABHD14B ABHD2 ABL1 ABLIM1 ACACA ACAT2 ACP2 ACTB ACTG1 ACTR1B ADA2 ADAR ADCY1 ADIPOR1 AFF4 AGFG1 AGPAT1 AGRN AGTRAP AHCY AKR7A2 AKT1S1 AKT3 ALDH2 ALDOC ANAPC11 ANAPC15 ANAPC5 ANKFY1 ANKRD11 ANXA5 AP1M2 AP2A1 AP3B1 APBB1 APEH APLP1 APLP2 APOBEC3F APOL2 APOL6 APPL1 APRT ARB2A ARF5 ARFGEF3 ARHGAP24 ARHGAP5 ARHGEF10L ARL3 ARL6IP4 ARPC1B ARPP19 ARRDC3 ASB1 ASH1L ASPHD1 ASS1 ATP1B2 ATP5F1B ATP5F1D ATP5F1E ATP5MC1 ATP5MC2 ATP5MC3 ATP5ME ATP5MG ATP6AP2 ATP6V0B ATP6V0C ATP6V0D1 ATP6V1A ATP6V1B2 ATP6V1F ATP6V1H ATP9A ATRAID ATRNL1 AURKAIP1 AUTS2 AZI2 AZIN1 B2M B3GAT1 BAD BAG1 BAK1 BAZ2B BBLN BBX BCAS2 BCAS4 BCL2L1 BCL7B BCR BECN1 BEX3 BICDL1 BIN1 BLOC1S1 BLZF1 BMAL2 BMI1 BPNT2 BRD1 BRD10 BRD2 BRD4 BRINP3 BRMS1 BRPF3 BRSK1 BSG BST2 BTBD7 BTG2 BTN3A2 BUB3 C12orf57 C1QL1 C1orf122 C21orf58 C4orf33 CACNA1G CAMK2N1 CAPN1 CAPZB CARHSP1 CARM1 CASK CASTOR2 CBLN1 CBR1 CBX5 CBX6 CCDC149 CCDC167 CCDC50 CCDC9 CCND2 CCNI CCNY CCSER2 CCT4 CCT5 CD151 CD2AP CD59 CD63 CD68 CD74 CD99L2 CDK16 CDKN1A CDKN1C CDKN2D CEACAM1 CEBPG CEMIP2 CEP350 CERK CERS4 CFL1 CGN CHCHD5 CHD6 CHGA CHLSN CHMP2A CHMP3 CHMP4B CHMP5 CHMP6 CHP1 CHPF CHRNB2 CIB1 CIRBP CKB CLCN5 CLCN7 CLIC1 CLN3 CLTA CLU CMPK2 CMTM4 CMTR1 CNIH1 CNIH2 CNP CNPY3 CNTN1 CNTNAP2 COA3 COL4A5 COL4A6 COL5A2 COL6A1 COMMD6 COMTD1 COPB2 COPS6 CORO7 COX16 COX17 COX4I1 COX5B COX6C COX7A2 COX7A2L COX7C COX8A CPD CPE CREBL2 CRIP2 CRK CSDE1 CSTB CTDSPL CTNNBIP1 CTSA CTSD CUTA CWF19L2 CXCL12 CXorf38 CYBA CYFIP2 CYSTM1 CYTH1 DAB1 DAB2IP DAGLA DBI DCAF15 DCP1A DCTN2 DCTN3 DCX DCXR DDB1 DDR1 DDX24 DDX5 DDX60 DDX60L DHRS2 DIDO1 DLG4 DNAJA3 DNAJC11 DNPEP DPYSL2 DSTN DTX3L DUSP23 DUT DVL3 DYNC1H1 DYNC1LI2 DYNLRB1 ECE1 EDEM2 EDIL3 EEF1B2 EEF1G EEF2 EEIG1 EGR1 EI24 EIF1 EIF1B EIF2AK2 EIF3A EIF3F EIF3H EIF3L EIF4A2 EIF4B EIF4EBP2 EIF4G2 ELOB EMC3 EMC7 ENO1 ENO2 ENSA ENTPD6 EP300 EPN1 EPS15L1 EPSTI1 ERAP1 ERGIC3 ERICH5 ERLN ERO1A ESD ESF1 ETNK1 ETV6 EVA1B EXOSC6 EXT1 FAF1 FAM181B FAM50A FAM89B FAR1 FARP1 FASN FBRS FBRSL1 FBXO41 FBXO42 FBXO6 FBXW5 FDFT1 FDPS FEV FITM2 FKBP4 FKBP8 FLNB FLYWCH2 FNIP2 FOCAD FOS FOXA1 FOXP1 FOXP4 FTH1 FTL FXYD6 FZR1 GABARAP GABBR2 GABRB3 GALNT14 GCG GCH1 GCHFR GCNT1 GDAP1L1 GDI1 GGA2 GHITM GLRX5 GLUD1 GLUL GNAQ GNB1 GNB2 GNG10 GNG12 GNG2 GNG4 GNL3L GOPC GPAA1 GPAT4 GPBP1 GPC3 GPI GPR107 GPX3 GPX4 GRAMD1A GRAMD4 GRINA GRIPAP1 GRN GSDMD GTF2F1 GTPBP1 GTPBP2 GUK1 GYG2 H1-0 H2AJ H2AZ1 H2BC21 H3-3A HADHA HAGH HDAC1 HDAC11 HDAC5 HDLBP HELZ2 HERC5 HERC6 HEXB HEXIM1 HIGD2A HINT1 HIPK2 HIRA HMG20A HMGCR HMGN3 HNF4A HNRNPUL1 HOOK1 HOPX HPN HS3ST4 HSBP1 HSD17B14 HSF1 HSH2D HSP90AB1 HSPA1B HSPA8 HTATSF1 HTRA1 HUWE1 HYI ID1 IDS IFI16 IFI27 IFI30 IFI35 IFI44 IFI44L IFI6 IFIH1 IFIT1 IFIT2 IFIT3 IFIT5 IFITM3 IGF2R INA INPP4A INPP5A INSM1 INSR INTS7 IP6K1 IRF2BPL IRF7 IRF9 IRGQ IRX1 ISG15 ISG20 ISY1 ITGA3 ITGAV ITM2C ITPKC IWS1 JARID2 JUN JUNB JUND JUP KANSL1 KANSL3 KCNA4 KCNH2 KCNK5 KCNS3 KCTD13 KCTD16 KDM2A KDM5B KDM5C KIAA0040 KIAA1191 KIAA1217 KIF12 KIF19 KIF5C KLHDC8B KLHL2 KMT5B KRT7 KTN1 LAMTOR4 LAP3 LCORL LDOC1 LEMD2 LENG8 LGALS3BP LGMN LIMD1 LINGO1 LLGL2 LMX1B LONRF2 LPCAT1 LRCH2 LRCH4 LRIG3 LRP11 LRPAP1 LRRC41 LSAMP LSM10 LSM4 LSM7 LSR LY6E LY6H MACF1 MAD2L1BP MAGED1 MAGED2 MANEAL MAP1B MAP1LC3A MAP2K7 MAP3K10 MAPK1IP1L MAPK3 MAPK8IP1 MAPK8IP2 MARCKSL1 MAVS MAX MCC MDH2 MDK MDM4 MED1 MED8 MEGF8 METRN MFAP4 MGAT4B MGST3 MIA3 MICOS10 MICOS13 MIEN1 MIF MIPOL1 MLLT3 MLLT6 MMP24OS MOV10 MPC1 MPC2 MPRIP MRTFB MT-ATP6 MT-CO1 MT-CO2 MT-CO3 MT-CYB MT-ND2 MT-ND3 MT-ND4 MT-ND4L MT-ND5 MTA1 MTCH1 MTCH2 MTCL3 MTDH MTSS1 MTSS2 MUL1 MVB12B MVD MX1 MYADM MYD88 MYDGF MYG1 MYL6 MYL6B MYO18A MYO5A MYRF N4BP1 N4BP2L2 NAA38 NAPA NAXE NBN NCKAP5L NCOA1 NCOA4 NCSTN NDN NDST1 NDUFA11 NDUFA13 NDUFA2 NDUFA3 NDUFA7 NDUFAB1 NDUFAF8 NDUFB10 NDUFB11 NDUFB5 NDUFB6 NDUFB7 NDUFC2 NDUFS5 NDUFS7 NEDD8 NENF NETO1 NEURL1 NEUROD1 NFATC4 NFKBIZ NGDN NGRN NHERF1 NHP2 NHSL3 NICOL1 NIPSNAP1 NME3 NMT1 NOP53 NPDC1 NPLOC4 NRSN2 NSA2 NSD1 NT5C3A NT5DC2 NUDCD3 NUDT16L1 NUMA1 NYNRIN OAS1 OAS3 OAZ1 OAZ2 OGFR OLFML3 OPTN ORAI2 OS9 OST4 OXCT1 P3H3 P4HTM PAIP2B PALM2AKAP2 PAM PAPSS2 PARK7 PARM1 PARP10 PARP12 PARP14 PARP9 PARVA PARVB PBX2 PBXIP1 PCBD1 PCDH17 PCGF3 PCSK1 PCSK1N PCSK2 PCYOX1 PDE4D PDIA3 PDLIM4 PEG10 PFDN5 PFDN6 PFKP PFN2 PGD PGLS PHF12 PHF2 PHF6 PHKB PHPT1 PI4KB PIK3AP1 PIN1 PITPNM2 PITX2 PKD2 PKIB PKIG PKM PLA1A PLA2G12A PLCG1 PLD3 PLEKHA6 PLS3 PLSCR1 PLXDC2 PLXNA1 PLXND1 PML PMVK PNPT1 PNRC1 PNRC2 POGK POLD2 POLD4 POLR1D POLR2G POLR2I POLR2L POM121 PPM1K PPP1R15B PPP1R37 PPP2R5B PPT1 PRAG1 PRDX2 PRDX4 PRDX5 PRKACA PRKAR1A PRKAR2A PRKD2 PRMT1 PROX1 PRPF40A PRPS1 PRRG2 PRXL2A PSAP PSD PSD4 PSMB1 PSMB10 PSMB5 PSMB8 PSMB9 PSMC4 PSME1 PTBP3 PTOV1 PTPRN2 PTPRS PYCR1 PYGO2 QARS1 QDPR QPRT RAB13 RAB1B RAB3B RAB3C RAB5B RAB8A RABEP1 RABGAP1L RABGGTB RABL6 RACK1 RAMP1 RANBP3 RANGRF RAP1GAP2 RAVER1 RBFOX2 RBM10 RBM17 RBM33 RBP1 RCAN2 RCBTB1 REEP1 REEP5 RENBP RERE RETREG1 REXO2 RFFL RFX3 RFX6 RGL2 RGS2 RHOA RHOC RIGI RIMKLB RIPK1 RNASE4 RNASEH2C RNASEK RNF11 RNF146 RNF19B RNF213 RNF31 RNF4 RNF40 RNF43 RNPS1 ROMO1 RSAD1 RSAD2 RTF1 RTL8C RTN3 RUNDC3A RUSF1 RYR1 S100A10 S100A13 S100A6 SACK1F SAMD9 SAMHD1 SAP18 SAP30L SAR1B SAT2 SBF1 SCAMP2 SCAND1 SCARB2 SCD SCG5 SCGN SCLT1 SCP2 SDK2 SEC11A SEC23IP SELENOH SELENOK SELENOP SELENOW SERF2 SERINC1 SERPINF2 SERPING1 SESN2 SESTD1 SETD1B SEZ6 SEZ6L SEZ6L2 SF3A2 SFXN1 SFXN5 SH3BGRL3 SH3GL3 SHANK2 SHFL SHISA5 SIL1 SIN3A SIX2 SLC12A7 SLC22A17 SLC25A1 SLC25A11 SLC25A13 SLC25A28 SLC25A3 SLC25A39 SLC25A6 SLC35F6 SLC39A7 SLC66A2 SLC7A14 SLC9D1 SLFN5 SLITRK1 SMARCA2 SMARCD1 SMDT1 SMG5 SMIM32 SMS SND1 SNF8 SNX1 SOD2 SORCS2 SORL1 SOS2 SP100 SP110 SP2 SPATA13 SPATC1L SPATS2L SPECC1L SPOCK1 SPRED3 SPTAN1 SPTBN1 SQLE SRCAP SREBF2 SRP9 SRPRA SRRM1 SRSF12 SRSF9 SSRP1 ST14 ST18 STARD3 STARD5 STAT1 STAT2 STC1 STMN1 STMN2 STRAP STUB1 STX1A STXBP2 SUMO2 SUSD4 SYAP1 SYNGAP1 SYNRG SYT13 SYT7 TAGLN2 TAGLN3 TAP1 TAP2 TAPBP TBC1D10B TBC1D16 TBCB TBCC TBL1X TCN2 TDRD7 TENT5A THUMPD1 TICAM1 TIMM10 TIMM13 TIMM17B TIMP1 TIMP2 TLE5 TLN1 TM9SF2 TMA7 TMBIM1 TMCO1 TMED1 TMED3 TMED4 TMED8 TMEM140 TMEM141 TMEM181 TMEM183A TMEM201 TMEM205 TMEM229B TMEM250 TMEM256 TMEM263 TMEM62 TMSB10 TMSB4X TMX4 TNFSF10 TOB1 TOM1L1 TOM1L2 TOMM20 TOMM40L TOMM6 TOMM7 TP53INP2 TPRA1 TPST2 TRAPPC9 TRIM14 TRIM21 TRIM25 TRIM26 TRIM56 TRIP12 TRNP1 TSHZ1 TSHZ2 TSPAN13 TSPAN3 TSPAN7 TSPYL4 TSTD1 TTLL5 TTR TUBA1A TUBA1B TUBA4A TUBB2B TUBB3 TUSC3 TXLNA TXNIP TXNL4A TXNRD1 UBA1 UBA52 UBA6 UBA7 UBE2E2 UBE2L6 UBL3 UBXN2B UCHL1 UCK1 UCP2 UFC1 UNC13A UNC93B1 UNK UQCC1 UQCRB UQCRC1 UQCRQ USF2 USP18 USP25 UTP23 UXT VAT1 VAV2 VEGFA VEGFB VIL1 VIM VPS25 VPS26B VPS28 VPS39 VPS4A VWA1 VWA5B2 WDR13 WDR83OS WFDC2 WIPF2 WNK1 WSB2 XAB2 XIAP XKR7 XRN1 YIPF3 YJU2 YWHAE YWHAQ YY1AP1 ZBTB20 ZBTB4 ZBTB42 ZC3H4 ZCCHC2 ZDHHC2 ZFAND3 ZFP36 ZFP91 ZMAT3 ZMIZ2 ZMYM3 ZNF227 ZNF3 ZNF362 ZNF516 ZNF580 ZNF609 ZNF638 ZNF655 ZNF687 ZNF706 ZNF71 ZNF783 ZNF821 ZNFX1 ZNHIT1 ZSCAN18 ZSCAN9 ZXDC

Column: mmc7.xlsx-Sheet1-Table_21_EC_cells_1_MDA5627_-_24_h_control_vs_poly_I_C
Genes (268): AAGAB ABHD16A ACD ACSF2 ACTG1 ADAR AHCYL2 AKAP11 AMPD2 ANAPC11 ANXA4 ARHGAP5 ARPP19 ASAP1 ASB1 ASS1 ATF7 ATP5F1E ATP5MC2 ATP6V0C ATP6V1G1 ATRX B2M B4GALT4 BASP1 BCAM BEX2 BLTP2 BRD4 BRI3BP BUB3 C19orf53 C1QL1 CADPS CALCOCO2 CALM3 CAMK2N1 CBX6 CCDC107 CCDC14 CCNDBP1 CD59 CD68 CD81 CD99 CDC5L CDCP1 CFL1 CIC CLU CNPY3 COG1 COL6A2 COMMD7 CORO1B COX4I1 COX5B CPEB4 CPQ CTSB CYP27A1 DCAF7 DDB1 DERL1 DHRSX DIP2C DLK1 DNAJC5 DUSP3 EEF2 EIF2B4 EIF3B ELOA EMC7 EPM2AIP1 ERGIC2 ERGIC3 ESYT2 F10 FBXO2 FGD5 FNIP2 FNTA FUS G3BP2 GDI1 GHITM GNAZ GNB1 GNG12 GOLGA5 GRIPAP1 GRSF1 GSTP1 GTF2A2 GTF2F2 H1-2 H2AJ HEPACAM2 HEXB HMGCR HSP90AB1 HTATSF1 HUWE1 IARS2 IDI1 IFRD1 IRAK1 ISCU ITGA3 JAZF1 JUP KANSL1 KIF12 KLHDC10 KMT2B KRT18 LATS1 LLGL2 M6PR MAGED2 MAML1 MAML3 MANSC1 MAP2K2 MAP3K4 MAP7 MAST3 MCF2L MCOLN3 MIDN MMP24OS MT-CO1 MT-CO2 MTCH1 MYBBP1A MYH14 NCK2 NDUFA9 NDUFB11 NDUFC2 NDUFS5 NECAP1 NEU1 NKX6-1 NONO NRSN2 NUTF2 OAZ1 OAZ2 OTUB1 OTUD5 PAN3 PATZ1 PCDH1 PCDHA4 PDZD8 PEX5L PGF PGRMC2 PHF10 PHF6 PI4KA PIGT PITPNA PKDCC PKIB PLCB4 PLCL1 PLP2 PNRC1 PPA2 PRDX6 PROSER3 PSMA4 PSMF1 PTMS RAB7A RABAC1 RABL6 RAD23A RAI1 RAPGEF1 RARA REC8 REEP1 REEP5 RHBDD2 RIMS2 RNF208 RNF44 RNH1 ROCK1 ROMO1 RTRAF SCFD1 SCGN SEC61A1 SEC62 SEPHS2 SERF2 SERINC1 SERPINF2 SERTAD2 SGMS1 SGTA SH3BGRL3 SHROOM2 SKI SLC25A13 SLC3A2 SMG5 SNAPC2 SNRPN SPCS1 SPEN SRCAP SRP9 SRPRA SSBP4 ST6GAL1 STMN1 STRN4 STX1A TAF10 TASOR TATDN2 TBL1X TIGD5 TMED4 TMEM181 TMEM59L TMF1 TMX4 TP53INP2 TPM1 TRAK1 TRPT1 TSPAN3 TSPYL1 TSR3 TTC5 TUBGCP2 UBA52 UBA6 UBE2D3 UBQLN2 UBTF UFC1 UFM1 VAC14 VKORC1 VMP1 WDFY3 WIPF2 WNK1 XBP1 YPEL5 ZBTB7B ZC3H15 ZDHHC5 ZFAND1 ZFHX3 ZNF358 ZNF384 ZNF532 ZNF638 ZNF821

Column: mmc7.xlsx-Sheet1-Table_22_EC_cells_1_MDA5627_-_48_h_control_vs_poly_I_C
Genes (506): ABHD10 ACAA1 ACADVL ACBD3 ACSF2 ACTB ACTG1 ACTR1A ADA2 ADAM10 ADAR ADCY2 ADD1 ADGRG4 AKIRIN1 AKT3 AMPD2 ANKRD46 ANXA5 ANXA6 AP1S1 AP2B1 APLP2 APP APPL1 ARF4 ARF6 ARGLU1 ARHGAP24 ARHGAP35 ARHGAP44 ARHGAP5 ARHGEF3 ARL6IP4 ASS1 ATF1 ATF2 ATOX1 ATP5MK ATP6AP2 ATP6V0B ATP6V0E1 ATP6V1A ATP6V1B2 ATP6V1E1 ATP6V1G1 ATP9A ATXN7L3 B2M B4GALT5 BAZ2A BEX1 BEX3 BEX4 BICRAL BIN1 BPNT1 BPNT2 BRK1 BRWD3 BSG BTBD1 BTBD3 BTG2 BTG3 C18orf32 C21orf91 CAB39 CADPS CALM1 CALM2 CAMTA1 CAPNS1 CAPZA1 CARHSP1 CASC3 CASD1 CBLN1 CBX6 CCDC90B CCNL2 CCNY CCT6A CCT8 CD24 CD46 CD59 CD63 CDC50A CDH2 CERKL CERS2 CHCHD7 CHIC2 CHMP5 CISD1 CNBP COL5A2 COMMD7 COX4I1 COX6C COX7A2L CPD CPE CPEB4 CRYBG1 CSDE1 CTBP2 CTSA CYSTM1 DCTN3 DCTN6 DCTPP1 DDX3X DHRS7 DLL3 DNAJA1 DNAJC12 DNMT3A DPH3 DPP10 DSG2 DSP DYNLT3 EEF1A2 EEF2 EGR1 EHMT1 EID2 EIF1 EIF1B EIF2AK1 EIF2S3 EIF3H EIF4A1 EIF4A2 EIF4E EIF4G2 EIF6 ELFN2 ELL2 EMC10 EMD ENO2 ENOPH1 ENPP2 ENPP4 EPCAM EPM2AIP1 EPN1 ERLEC1 ESD ETFA ETNK1 EVL EXOSC4 FADD FAM3C FDFT1 FEZ2 FKBP1B FOS FOXA2 FOXP4 FXR1 FZR1 GABARAP GABPB1 GALNT14 GCG GCLC GLB1 GNAI2 GNG10 GNS GOLM2 GOLPH3 GPBAR1 GPC3 GRIPAP1 GXYLT2 H1-10 H2AJ H2AZ1 HAPSTR1 HCFC1R1 HDGFL3 HINT3 HIPK3 HMGCR HNRNPA2B1 HNRNPK HNRNPU HOPX HSD17B4 HSPA1B HSPA5 HSPA8 HSPA9 HYAL2 IARS2 IDH1 IDI1 IFNAR1 IGFBP2 INA INS INSM1 IRAK1 IRF6 ISCU ITFG1 JUNB JUND KCNJ3 KCTD2 KDELR2 KIF12 KIF5B KLF6 KLHL2 KLHL21 KPNA5 KRT18 KRTCAP2 KTN1 LAMP2 LAPTM4A LENG8 LMX1A LTAP1 LTBP3 LY6H MAL2 MAN2A1 MANSC1 MAP1B MAP2K2 MAP4K4 MAP7D1 MAPK1 MAPK3 MARCHF8 MARCKS MEP1A MEST MGAT4A MGAT4B MID2 MLLT6 MMGT1 MOB1B MOB4 MORF4L2 MPC2 MSH6 MSN MSRA MT-ATP6 MT-CO1 MT-CO3 MT-CYB MT-ND2 MT-ND3 MT-ND4 MT-ND4L MT-ND5 MTCH1 MUL1 MXD1 MYH14 MYO18A NARS1 NCKAP1 NCOA4 NDFIP1 NDUFA1 NDUFA5 NDUFA6 NDUFAB1 NDUFB2 NDUFB3 NDUFB4 NIPAL3 NIPSNAP3A NME3 NPC2 NSF NUDC NUFIP2 OAZ1 OCIAD1 OCLN OCRL PAFAH1B2 PAIP2 PAK1 PAK2 PARM1 PARVB PATZ1 PCBD1 PCMT1 PCSK1N PCYT1A PDCD4 PDCD6 PDHB PDIA3 PDLIM4 PEA15 PFN1 PFN2 PGRMC2 PICALM PITHD1 PJA2 PLA2G12A PLAC8 PLCB4 PLEKHA1 PLS3 PLXNC1 POMP PON2 PPL PPP1CB PPP2R3B PPP3R1 PRKAR1A PRRC2A PSMB1 PSMB5 PSMC3 PSMD10 PSME1 PSME4 PSMF1 PTEN PTMS QPCT RAB10 RAB11A RAB1A RAB25 RAB2A RAB3B RAB3C RABGGTB RAC1 RBFOX2 RBM10 RBM6 RCN1 RELL1 RGS17 RHEB RHOQ RLIM RMC1 RMND5A RNASE4 RNF11 RRAGC RRBP1 RTN3 RTRAF S100A16 SAP18 SBDS SC5D SCAF1 SCARB2 SCCPDH SCG3 SCOC SCP2 SDF4 SDHB SELENOF SERF2 SERINC1 SERPINF2 SESTD1 SF3B5 SFT2D1 SFT2D2 SGPL1 SH3BGRL SIM1 SLC16A2 SLC25A5 SLC25A53 SLC38A1 SLC39A14 SLC39A6 SLC75A1 SMDT1 SMIM30 SNAP25 SNRPB2 SNX12 SNX27 SNX3 SOAT1 SOCS5 SPATA20 SPCS1 SPG21 SPG7 SPHK2 SPIRE1 SRD5A1 SRI SRP9 SSBP3 SST STAC STC1 STIM1 STMN1 STMP1 STOML2 STX7 SYAP1 SYT13 TAB2 TAF13 TBC1D13 TBC1D9B TBL1XR1 TCEAL2 TCEAL8 TFDP1 TGFBR1 TIAL1 TIMM8B TLK2 TM9SF2 TM9SF3 TMA7 TMCO1 TMEM167A TMEM183A TMEM230 TMEM256 TMEM59 TMSB4X TMX4 TOB1 TOMM5 TPD52 TPM1 TPRG1L TRAM1 TSC22D1 TSLIG3A TSPAN3 TSPAN7 TTC3 TUBA1B TUBA1C TUBA4A TUBB3 TUSC3 TXNDC17 UBA2 UBB UBE2D3 UBE2R2 UBE2Z UBL3 UBQLN2 UFC1 UNC119B UQCRC1 UQCRC2 UROS USF2 USP39 USP8 USP9X VAPA VAT1 VDAC1 VIM VLDLR VTA1 VTI1B WASL WBP1 WBP2 WDR82 WSB1 XBP1 YPEL2 YPEL5 YTHDF3 YWHAB ZC3HAV1 ZCCHC2 ZMAT2 ZMAT3 ZMYM5 ZMYND11 ZNF638

Column: mmc7.xlsx-Sheet1-Table_23_EC_cells_1_MDA5627_-_24_h_control_vs_CVB3
Genes (461): AAK1 AAMP ABHD14A ABL1 ACP2 ACTG1 ACTR1A ACVR1B ADA2 ADD1 ADIPOR1 ADIPOR2 AGO1 AGPAT1 AKAP9 ALDH1A1 AMPD2 ANAPC13 ANAPC15 ANKRD10 ANO9 ANXA5 ANXA6 AP1B1 AP1G2 AP1S1 AP2M1 AP2S1 APLP2 APP ARGLU1 ARHGAP36 ARID3A ARL1 ARL6IP1 ARPP19 ASH1L ASXL1 ATN1 ATOX1 ATP1B2 ATP5F1B ATP5MC2 ATP5ME ATP5MG ATP6V0B ATP6V0D1 ATP6V0E1 ATP6V1G1 ATP6V1H ATRAID B2M BAZ2B BCAP31 BCAR1 BEX1 BEX2 BEX3 BEX4 BRI3 BRK1 BTG2 BUB3 C1QL1 C22orf42 C3orf52 CACFD1 CALB2 CALCOCO2 CALM1 CALM2 CAMK2N1 CAPNS1 CAPRIN2 CCNL1 CCNL2 CD164 CD24 CD59 CD63 CDHR3 CERS2 CFAP20 CFAP410 CFL1 CHD4 CHD7 CHMP1B CHMP5 CIAO2B CIC CIRBP CISD1 CLPTM1L CLU CMIP CNBP CNDP2 CNIH2 COA3 COL4A5 COPA COPG1 COX16 COX5B COX6C COX7A2 COX7C CPE CREBZF CRYL1 CST3 CSTB CXCL14 CYB5R1 CYSTM1 CYTH1 DBNL DCP1A DCX DDOST DIDO1 DNAJC12 DPP7 DYNC1I2 DYRK4 EID1 EIF1B EIF3L EIF4A1 EIF6 ELP5 EMC1 EPS8L2 ERG28 ERGIC2 ETFB ETS2 FADS2 FAM168B FAM199X FBRS FBRSL1 FBXO2 FBXW7 FGF13 FIS1 FMNL2 FOS FOXP4 FUNDC1 FUS FXYD6 GABARAP GALNT1 GANAB GCG GDI1 GET3 GHITM GIPR GLB1 GLG1 GNAI2 GNB2 GPC3 GPS1 GRIA3 GRINA GRIP2 GRIPAP1 GSTM3 GTF2A2 GTF2F2 H2AJ H3-3A HACD3 HECTD4 HINT1 HNRNPA0 HSBP1 HSD17B10 HSD17B4 HSD17B8 HSP90AB1 HSPA4 HSPA8 IDH1 INSM1 IRF6 ISCU ITM2B ITPR3 KALRN KCNJ6 KDELR1 KHDRBS1 KIF12 KMT2D LAMTOR1 LAMTOR2 LENG8 LIPA LLGL2 LMAN1 LRBA LRP5 LSM4 LSM7 LUC7L MAB21L4 MAGED1 MAGED2 MAGEF1 MAGEH1 MAP1B MAP4K3 MARCKS MDH2 MDM4 MED29 MFAP4 MGST3 MIF MINK1 MLLT11 MPC1 MT-CO1 MT-CO2 MT-CO3 MT-CYB MT-ND3 MT-ND4 MT-ND6 MTCH1 MTCL3 MUL1 MYO18A NCOA4 NCOR2 NCSTN NDFIP1 NDUFA1 NDUFA2 NDUFB11 NDUFB7 NDUFB9 NDUFC1 NDUFC2 NEDD8 NFASC NHERF1 NHSL3 NIPSNAP1 NKX2-2 NONO NPC2 NREP NRG1 OST4 PAPOLA PARD3B PARVB PATJ PATZ1 PCBD1 PCED1A PCGF3 PCLO PCNT PCSK1 PCYOX1L PDHX PFDN5 PFN1 PFN2 PGRMC1 PHF2 PI4KA PIK3R2 PILRB PKD1 PKIB PLCB4 PLCXD1 PLD3 PLEKHA6 PLEKHG3 PMF1 PNISR POLR2G POM121 PPP2CA PRAF2 PRAG1 PRDX2 PRDX4 PRDX5 PRKAR1A PRKAR2A PRMT1 PRP4K PRPS1 PRRC2A PRXL2A PSAP PSENEN PSMB1 PSMB2 PSMB4 PSMB6 PSME1 PSMF1 PTBP3 PTMS PTPN6 PTTG1IP QDPR QPCT RAB11A RAB18 RAB1A RAB25 RAB3C RABAC1 RABL6 RAD23A RALGPS1 RASGEF1B RBM6 RDH10 RDH11 RGL2 RGL3 RIMBP2 RNASE4 RNASEK RNF208 RNF7 RNH1 RSRP1 RTN3 RTRAF S100A10 S100A13 SCAF1 SCAMP2 SCARB2 SCG5 SCGN SCP2 SDC4 SEC13 SELENOS SEMA5A SERF2 SERPINF1 SETD5 SF3B5 SH3BGRL SH3PXD2A SKI SLC25A1 SLC25A11 SLC29A1 SLC37A4 SLC39A7 SMDT1 SMPD1 SNRPN SNU13 SOX5 SPAG9 SPCS1 SPG7 SPINT2 SPOCK1 SPOPL SREBF2 SRM SRPRA SSR4 STMN1 STOML2 STX1A STXBP1 SUGP2 SUN2 SYAP1 SYT13 TAPBP TAX1BP3 TBC1D9B TBL1X TCEAL3 TERF2IP TIA1 TIMP1 TM9SF3 TMCO1 TMED10 TMEM176A TMEM205 TMEM208 TMSB10 TNK2 TRAP1 TRAPPC1 TRAPPC4 TRAPPC5 TRIOBP TRPM7 TSPAN13 TSPAN3 TSPAN7 TTC14 TTC3 TTLL3 TTLL5 TTR TUBA1A TUBA1B TUBB2B TUBB3 TUBGCP2 TUT4 UBB UBE2D2 UBE2E2 UBE2E3 UBE2I UBE2Z UNC13A UQCR10 UQCRC1 UQCRQ USF2 USP11 USP34 UVSSA VAMP3 VAT1 VBP1 VGF VPS13A VPS13B VPS13C VPS35 VSTM2A VTA1 WDR45 WDR70 WLS WNK1 WSB1 YWHAZ ZFAND2B ZMIZ2 ZMYND8 ZNF821 ZRANB2
